Paper: PMC3252611
Gene lists read by software from the paper's tables and supplementary files (Rummagene). Names were converted to human gene symbols, whatever the organism studied; row order is not kept.

Column: mp2010109x4.xls-MDD_Candidates-Gene
Caption: Click here for additional data file
Genes (179): MAOA, P2RX4, OLIG2, GYPA, ADRA1A, CACNA1C, DRD3, GRIK4, TAC1, OPRD1, SLC6A4, KLHL29, ADRA2A, GNAS, NOS3, COMT, PHACTR3, TH, TSPAN8, TPH1, GRIA2, GRIN2B, CAMKK2, SPAG16, TBX21, PDE5A, NOS1, ADORA2A, PER3, CNR1, SLC6A1, DRD5, SERPINA3, HTR4, GRIN1, PDE9A, SMG7, CHRM2, GSK3B, GNB3, GRIN2D, MYO5B, DRD1, STAT3, PAM, ESR2, OLIG3, CRHBP, PENK, HS6ST3, DRD4, CD47, FZD3, HTR1A, CCND2, GMIP, GRIN3A, DNAJB2, TDRD3, CCKAR, GRIN2C, GRIK2, TCF20, TNF, GRIA1, OPRM1, MMP2, GNAL, P2RX7, UGT2A1, CTLA4, LEP, ANK3, GSK3A, EHD3, HTR3A, PDE11A, MAOB, SLC6A3, CRHR2, PRKCH, ADRA1B, NFKB1, GRIK5, VGLL4, TPH2, HTR7, HTR5A, CCKBR, APOE, GABRA3, PDE1A, BDNF, OASL, DISC1, DRD2, GRIA4, ESR1, DTNBP1, M6PR, LEPR, POMC, NR3C1, SLC6A2, DUSP6, PDE2A, FGFR1, CNTF, ADRB1, ACE, CD3E, DDC, GRIA3, PER2, GABBR1, NFE2L3, WFS1, NPY, SLC25A21, ABCB1, HTR2B, ADCY9, CCL2, OPRK1, FKBP5, PTPRR, DGKH, IL1B, GPR50, CYP2C9, GABRA6, PSMB4, NTRK2, HTR6, HTR2A, DAOA, GABRA5, ZNF804A, OLIG1, PSMD9, CLOCK, KCNC2, AKT1, NTRK3, GRIN2A, SYN3, CHRNA7, ADRA2B, PDE6C, MTHFR, GAD1, PDE10A, HTR3B, LBP, FGFR3, FGFR2, HP, CHST11, FGFR4, AVPR1B, CREB1, CRHR1, PER1, HTR1B, PLA2G2A, CCK, GRIK1, IL10, LRP1, NGFR, FBXO8, GRIK3, HTR2C, PCLO, ITPR1, AVPR1A, IL6, ROS1, ADRA2C
